Paper: PMC5083915
Source: Rummagene, which extracts columns of genes from supplementary tables. Genes are given as human symbols even where the study used another organism, and not in the table's order.

Column: genes-07-00076-s001.docx-2-SK-N-SH_24_h; genes-07-00076-s001.docx-2-SK-N-SH_24_h_1
Caption: Click here for additional data file
Genes (137): H2AC6 KDM7A CAVIN3 ARL4C MST1 FARSA NCALD OSBPL5 SLC7A11 AEN ASS1 FABP7 MT1G PDE2A SLC38A4 CD109 DACH1 TCF7L2 PPP1R15A CASTOR2 CCL2 CSRNP1 CTSL PTGS1 FREM1 SEMA5A OPRD1 H4C2 IFT25 MOSPD3 GOLGA4 MFSD1 SUGCT DHRS1 TEPSIN AKAP7 ANPEP DPF2 ARRDC4 KLF10 H2AC14 JUN PRDM15 SCD PML TXN ADGRG1 TMBIM1 NPY NMI SULT1E1 TRAF1 SLC25A43 TRPV2 CCDC88C STC1 TNFRSF11B CD9 HGH1 PLAT ABCA1 ARHGEF2 ARHGEF28 ICA1 MMP3 TM4SF1 G0S2 MFAP5 FST RPS5 CNTN4 KCNMA1 PLAUR ME1 PTN PAPPA CXCL8 ZDHHC18 GADD45B ZNF20 BIRC3 GNG11 TXNIP LAMA4 NTS HDAC9 SLC5A7 F2RL1 HAS2 SMDT1 ID1 CCSER1 INSM2 GAP43 CHTF18 S100A6 PI15 RPUSD2 CA12 NXT2 UBA7 DHRS3 KRT18 RNF122 BRSK2 TMEM158 CASP4 MXRA5 COL15A1 HMGA2 PCDH18 RHBDF2 DTX2 CHGA FAM86B1 AXL DPP4 ABCA12 MMP12 LTBP4 SORBS2 DCHS1 ATF3 IL13RA2 EGR1 GJA1 GADD45A JUP WDR18 ZNG1F SPP1 ATOSB TFPI2 SH2D5 HMOX1 MRPL21 RUNDC1

Column: genes-07-00076-s001.docx-3-SK-N-SH_72_h
Caption: Click here for additional data file
Genes (328): GNB2 H2BC13 PCOLCE SMC2 BCKDK CSTB KIFC3 PTPRU ATCAY CD82 LIMK1 GMNN RPL11 YIF1B RPS14 MRPL55 MEIS3 SLC25A6 KCNQ2 NECTIN1 PLEKHG4 PPP2R1A CYB561D1 CARD19 PRKACA PIN1 RRAS ABHD4 MPP2 ZBTB17 SGSM3 SYP RAB33A DDX39A NTRK1 DRD2 NR4A1 TMEM222 H2BC10 BCKDHA CORO1B VGF NDUFA11 PKD1 SRC TNIP1 H4C5 CUL7 PLA2G4C DCHS1 TKT PCDH1 CUEDC2 RIC8A DPP9 ABI3BP NR1H2 CPXM1 CA11 SORBS3 ADGRL1 AGER PGAP6 WDR91 BCAT2 CAPN5 PQBP1 GPAA1 CD151 NEK6 H2BC12 DGKZ TFAP4 PNPLA6 MAPK8IP3 RPLP0 UBXN1 EXOSC4 KCTD17 NLGN2 TMEM143 EEF1D GPS1 DAB2IP PGLS SLC35H1 H4C11 PLP1 SULT1E1 ACD HDAC7 SHC1 CSK RPL28 JMJD8 PEMT PIGT H2BC11 TBCB STK11IP CLIP2 PPP6R1 CTDSP1 PER1 MCRIP1 ABCD4 FOSL1 ICAM1 TNK2 PHC2 CDCP1 ROBO3 RPL13 ERCC2 DHDDS TNFAIP2 GCAT IGSF8 E2F4 CLPTM1 RPS9 MAPK8IP1 C12orf57 NDUFA13 G6PD PPFIA3 CKB MBP H2BC17 GPX4 SH3GL1 GUK1 HSF4 TMEM94 PPDPF PDXP RGS14 SCYL1 RPL37A TNFSF12 TRAF4 TBC1D16 BCR KIAA0930 LGALS3BP SNCAIP ATP1A3 TTLL12 CCHCR1 B4GALT2 TCEA2 RAC3 LOC389831 RPS15 NAT14 LRP1 COX6B1 SLC48A1 RABGGTA FEV CXCL8 BLOC1S1 CDK2AP2 MAN2A2 PUF60 WBP1 PLCB3 UNC93B1 PKN1 PTPRS SEMA4B U2AF2 STMN3 NCKIPSD EIF4EBP1 B4GALT7 CNNM4 AKT2 RPS5 MDH2 FBXO44 HCFC1R1 ZNHIT1 SLC25A1 TMBIM1 DBH DRAP1 RPS2 LIAT1 MRPL12 AP1B1 PLAGL1 NCAPH2 ARHGAP1 SPEG CHMP2A PRKCSH TKFC BCAR1 SMARCD2 SH2B1 EIF3K COL6A2 RHBDF2 ATP5MC2 STX10 RPL10 KPTN ATN1 PIERCE1 LMAN2 ACOT7 FXYD5 ERGIC3 PLOD1 RPS26 OGFOD3 CENPT ELOF1 METTL26 R3HDM4 POLR2J HMGA1 TMEM134 POLD2 ARRB2 KIF11 EEF1A2 LRP5 RPL8 ARRDC1 ATF6B ACE LY6E RPL36 RHBDF1 DCXR ZBTB7C USB1 CCL2 H1-4 PIAS4 PTOV1 HRAS H1-5 ZER1 TALDO1 RPL7A MYO1C KIAA2013 CACNG7 ST3GAL2 SYT7 SUCNR1 DDX56 RABAC1 SLC25A39 GDI1 PPP2R3B RPS19 FDXR FKBP2 RPAP1 SH3BGRL3 RPS11 MOV10 SLC66A2 NPRL3 ZDHHC8 NDUFS8 PLPPR2 CLSTN3 AURKAIP1 H2AC14 INTS1 FIS1 H2BC9 PPP1R14B FTL CIP2A DENND4B ABHD11 MFAP4 FAM111B SLC39A13 PFN1 SLC52A2 PRDX5 ZMIZ2 STK10 FAU CNTFR RBP1 INTS11 GSTP1 DAPK3 SLC4A2 CCDC159 ARID1A NMRAL1 ASPSCR1 CASTOR2 CTSS PNKP H2AC8 HDAC5 GPR137 NSUN5 PPP4C RARG FSTL3 TTYH2 KXD1 HDGFL2 PRMT1 ACTL6B ADISSP MLST8 FHIP2B H2AC20 TPPP3 FPGS AEBP1 NFKBIA ABCA2 TEAD4 TTLL3 NPM3

Column: genes-07-00076-s001.docx-3-SK-N-SH_72_h_1
Caption: Click here for additional data file
Genes (327): YIF1B TMEM94 MYO1C DDX56 SLC4A2 MEIS3 STK11IP ZBTB7C EEF1D PUF60 NECTIN1 PLA2G4C PCDH1 NSUN5 PGAP6 SHC1 MPP2 PCOLCE BCKDK ARHGAP1 TNIP1 JMJD8 CCDC159 PLAGL1 KXD1 SLC25A6 ABHD11 TMEM222 CYB561D1 PPFIA3 ATP5MC2 H4C5 TMEM143 H2BC9 PHC2 FAM111B CAPN5 RPS2 H1-5 R3HDM4 RARG SH2B1 TEAD4 AURKAIP1 ZMIZ2 SLC39A13 KCTD17 ELOF1 PEMT MRPL12 EIF3K LRP5 EEF1A2 DAPK3 STX10 FKBP2 TBC1D16 ADGRL1 ATN1 BLOC1S1 PPP6R1 PRDX5 FXYD5 ZER1 PLCB3 RPS15 CENPT KIAA2013 RGS14 ERCC2 CDCP1 KCNQ2 CCL2 H2BC12 RPL36 GSTP1 FIS1 PLOD1 CLPTM1 PPP2R1A RABAC1 RBP1 HMGA1 TALDO1 ADISSP CLIP2 NR1H2 SUCNR1 NAT14 SH3GL1 PKN1 CORO1B RPL11 TRAF4 GPS1 TKFC DAB2IP AKT2 SMC2 MCRIP1 COX6B1 TMBIM1 SLC35H1 SLC52A2 HSF4 RABGGTA NPRL3 TMEM134 UBXN1 DHDDS FTL EXOSC4 PIGT RPS11 RPL8 NTRK1 MBP GMNN MAPK8IP3 BCAR1 IGSF8 ACTL6B MLST8 CLSTN3 USB1 B4GALT7 U2AF2 ATCAY PTOV1 GNB2 RPLP0 RIC8A SGSM3 DPP9 TBCB H2AC20 PDXP EIF4EBP1 MAPK8IP1 TNFSF12 HDAC5 LRP1 TNFAIP2 GDI1 AEBP1 NR4A1 CPXM1 RHBDF1 B4GALT2 ZDHHC8 PLP1 ZNHIT1 CHMP2A DCHS1 CTSS LMAN2 ROBO3 WDR91 CIP2A PLPPR2 CASTOR2 ARRB2 ACE LY6E FEV STK10 PIERCE1 SEMA4B SPEG FOSL1 H2AC8 NEK6 PRKACA PRMT1 BCKDHA NDUFS8 MFAP4 ABCA2 BCR CTDSP1 GPAA1 ABCD4 PTPRU INTS1 MDH2 TNK2 NFKBIA GPX4 DCXR SLC25A39 PRKCSH KIFC3 SH3BGRL3 CA11 FDXR PIAS4 ABI3BP KIAA0930 METTL26 MRPL55 DRAP1 SRC RAB33A SLC48A1 RPS9 SLC25A1 STMN3 POLR2J RPS5 PPDPF SMARCD2 PQBP1 SCYL1 NDUFA13 GUK1 KIF11 TFAP4 WBP1 H2BC13 COL6A2 ST3GAL2 SYP VGF CSK SORBS3 PPP2R3B HDGFL2 CACNG7 RPL7A ACD PKD1 CCHCR1 HDAC7 ARRDC1 H1-4 ACOT7 CKB CNNM4 DGKZ SLC66A2 PER1 NLGN2 ZBTB17 RPAP1 PIN1 ARID1A E2F4 LGALS3BP GPR137 PPP1R14B SYT7 DRD2 TKT TTYH2 PFN1 ERGIC3 G6PD ASPSCR1 SULT1E1 LIMK1 FPGS DENND4B DBH CARD19 FSTL3 GCAT TCEA2 RPS14 ABHD4 PTPRS PLEKHG4 CDK2AP2 RPL10 ATF6B AGER POLD2 CUEDC2 DDX39A NMRAL1 ATP1A3 RRAS H2AC14 INTS11 UNC93B1 RPL13 SNCAIP NPM3 NCAPH2 RPL28 PNPLA6 MAN2A2 CSTB PPP4C RPS19 NCKIPSD C12orf57 RAC3 NDUFA11 H4C11 HCFC1R1 FBXO44 TTLL12 TPPP3 PGLS RPL37A FHIP2B H3C2 PNKP RPS26 CUL7 BCAT2 FAU CXCL8 CNTFR KPTN TTLL3 H2BC17 OGFOD3 CD151 H2BC11 RHBDF2 MOV10 ICAM1 AP1B1 CD82 LIAT1 HRAS

Column: genes-07-00076-s001.docx-4-ReNcell_CX_24_h; genes-07-00076-s001.docx-4-ReNcell_CX_24_h_1
Caption: Click here for additional data file
Genes (229): AFF3 KLF10 STXBP2 CREB5 NDUFAF1 ZNF592 RPS23 SLC7A11 NACA MTCL2 TMC6 SOCS2 POLM GCA PLCXD1 DUSP8 CCN1 RPS24 ZFHX3 POLR2A SLC9A7 DLX5 STC2 CREBBP B2M ANKRD18A CCDC86 TBL1X ANKRD52 KRT80 GDPD1 NPIPB4 PRDX4 GPC4 IFITM1 CYTL1 TMSB10 DAB2 COL1A1 ATP23 IFT52 MYD88 IFTAP CITED2 SKI DCP1B ARHGEF17 RPS7 GBF1 RPL10A UQCRH NDRG2 HCFC1 EPS8L1 DAG1 RPL9 HECTD3 C3 FUOM PTN CCN2 EEPD1 FASN NOL6 DLX2 ZNF618 NTRK2 MAP1S PSMA6 LY6G5C UBQLN2 CCNB1IP1 VGF IFI6 RPL22L1 IGBP1 AMOT NAE1 MLLT1 TMPRSS2 AMOTL2 IFI44L RPL21 LIF UBA52 TRRAP RPS20 PACSIN3 COX7C ATN1 LGALS3 RBMX2 TTYH3 RPL17 PRDX1 SERTAD2 FOXN3 ZFP36L1 CD37 YLPM1 CREB3L2 ASNS IFI44 BNIP3 GHDC DSEL PIERCE1 IL1B CD34 IQSEC1 TET3 VDAC3 COX6B1 RPS18 TAF3 SESN2 MAP1A RPL35A CMIP PLBD1 OLFML2A RINL RPL41 DPP7 RPS4Y1 MAP1B RPL22 RGS16 CBL SNAP25 KLF5 AIP RPL7 KCTD19 WNT7B ANKRD33B WDR62 NDUFA1 CELSR2 MX1 RPSA RPL7L1 DOCK6 TRA2A UBR4 NEXN ATP5PD AKR1A1 CRYAB LRRC32 CLUH S100A6 PDE2A HIPK2 BID PRAG1 CIMAP3 THYN1 CNOT4 UBIAD1 RPS3 EP300 KCTD13 CCDC180 RFX7 GBP3 FBLN5 RPS15A IFI27L2 CRTC2 RPL31 PET100 RPS27 GNAO1 ZFP69B RPL12 ATXN2L EDNRB OLFM1 SLC7A5 NFATC2 GATAD2B PLK1 H2AC14 DTD1 POMZP3 SAP130 PCDH20 RPS9 RPS3A ZCCHC14 TEX101 LTA4H MYC RPL34 FOSL1 ARID3A PTPN18 MAB21L3 RPL24 SLC12A8 MKI67 SOX9 ZNF501 TAF4 TOX3 ZNF436 DIRAS2 MAP2K6 PAK2 CENPM RPL7A MNT EGR1 ING4 CLDN1 NXF1 PSMB3 HSD17B10 KIAA1217 RTL10 EPS15L1 CASP1 SIRT6 ST3GAL4 RPL38 UBE2E1 SRRM2 MIDN

Column: genes-07-00076-s001.docx-5-ReNcell_CX_72_h
Caption: Click here for additional data file
Genes (143): ATP6V0E2 CLASRP HSPB1 KRT75 AMDHD2 CD37 SHISA4 TEX101 ADORA1 LIAS RAPGEF4 CCN1 USP5 H3C4 SLC2A6 PKN1 ACTA2 ZBTB20 CLDN1 C11orf87 SH3RF2 PPP2R2A C11orf68 GDPD2 ELOF1 CDK2AP2 SCG5 CAPG C1orf159 ZNRD2 CORO7 ITPR1 PDLIM7 AGL APOL3 PTGES3 ABCC3 DHCR24 KEAP1 PEA15 RPL39 INTS11 METTL26 CLDN15 ZNF784 MAP1S SNRPE GIPC1 LPP VAMP5 JUP ITM2C FARSA CITED4 MYBL2 STOML1 GAS6 NXN H4C16 DAW1 ZNF287 PTP4A1 CKB EIF1 MINDY1 CAPN3 ATP13A2 HINT3 BIN1 CNN2 ANKRD1 VIPR1 PARP10 AK5 COX17 CENPB IL17RC LRRTM3 DPP7 SMCO4 CALHM2 LIMK1 FBXL7 BOP1 PDCD5 KLF5 SNAP91 SLC47A2 EPN1 CRIP2 CAPN1 KRT80 PBXIP1 NOSIP TMEM184B EIF4EBP1 CCDC71 STMN2 ATP23 ZYX NRXN1 MED16 CCL2 E4F1 SLC4A3 EXOSC4 IFITM3 HGH1 CHL1 ZNF521 C6orf15 TTLL12 MCAM HDAC11 TWF2 LTBP2 PEMT ZNF559-ZNF177 H2BC9 FASN COX7C SLC66A2 SH3GL1 EXPH5 COMMD6 KRT7 RPL22L1 UBTD1 LZTS1 RPS15 ELN CEND1 AURKAIP1 MXRA8 DGCR6L CFAP54 TEAD2 SPP2 ZNF707 PIN1 PLP1 CDC42EP1 NPTX1

Column: genes-07-00076-s001.docx-5-ReNcell_CX_72_h_1
Caption: Click here for additional data file
Genes (142): C11orf87 GDPD2 ZNF521 ZNF707 INTS11 DHCR24 ZBTB20 SNRPE TTLL12 ZNF784 AGL KLF5 CRIP2 COMMD6 SLC2A6 IL17RC SHISA4 PEMT ITPR1 PDLIM7 CALHM2 PEA15 CAPN1 CDC42EP1 SLC66A2 SMCO4 CDK2AP2 PPP2R2A EIF1 SNAP91 RPL39 CCN1 KEAP1 APOL3 SLC4A3 KRT80 TEAD2 GIPC1 ATP13A2 SCG5 ELN STOML1 CAPN3 MINDY1 AK5 ELOF1 SPP2 CITED4 TEX101 COX7C TWF2 PARP10 CEND1 C1orf159 PIN1 ITM2C EXOSC4 RAPGEF4 BIN1 PTGES3 EXPH5 KRT75 ACTA2 DPP7 PTP4A1 PLP1 HGH1 LIMK1 CD37 MYBL2 ATP23 CNN2 ZNRD2 METTL26 LTBP2 MAP1S H3C4 E4F1 CKB ABCC3 AMDHD2 PKN1 CHL1 NOSIP HSPB1 EIF4EBP1 DAW1 BOP1 ADORA1 LPP ANKRD1 IFITM3 H4C16 CLDN15 FBXL7 CCL2 CORO7 AURKAIP1 SH3RF2 MCAM FARSA HDAC11 SLC47A2 NRXN1 RPS15 CENPB CCDC71 MXRA8 CLDN1 NPTX1 H2BC9 SH3GL1 VAMP5 CAPG C6orf15 USP5 LIAS GAS6 ZYX NXN CFAP54 MED16 COX17 FASN LZTS1 STMN2 JUP ATP6V0E2 HINT3 LRRTM3 UBTD1 VIPR1 C11orf68 KRT7 RPL22L1 DGCR6L TMEM184B PDCD5 ZNF287 PBXIP1 CLASRP EPN1
